Source: Rummagene, which extracts columns of genes from supplementary tables. Genes are given as human symbols even where the study used another organism, and not in the table's order.

Genes (32): A2M, ABCA1, ANO4, APOC1, ARHGAP20, ARHGAP45, BRMS1L, BZW2, CADM2, CAMK4, CCR5, CDC42SE2, CLU, CRHR1, GLIS3, INPP5D, KCNN3, LTF, MS4A4A, MS4A6A, NRXN3, PDE1A, PFDN1, PITPNC1, PPP1R3B, PRNP, RIN3, SCARA3, SLC44A5, SMOX, VLDLR, YAP1
Column: medi-97-e11343-s001.docx-2-Table_S3_Genes_containing_AD-associated_SNPs_with_significant_differential_expression_in_both_normal-aging_and_AD
Caption: Supplemental Digital Content

Paper: PMC6076205
